Source: Rummagene, which extracts columns of genes from supplementary tables. Genes are given as human symbols even where the study used another organism, and not in the table's order.

Genes (10): YBX1, SDF4, UBA52, CCT5, LOXL2, PA2G4, TPI1, DDX39B, CACYBP, PSAT1
Column: MOL2-17-518-s001.docx-4-Protein_Name
Caption: the manufacturer's instructions, and the sequences of the primers are listed in the Table **S1**  Fig. S1. LINC00173 is identified as a non‐coding RNA. Fig. S2. Relative expression of LINC00173 after transfected with LINC00173 knockdown or overexpressing plasmids. Fig. S3. Gene ontology analysis with LINC00173 specifically pulled down proteins. Fig. S4. Relative expression levels of LINC00173, PA2G4 and SDF4 after transfection with indicated plasmids. Fig. S5. The expression levels of LINC00173, RAB1B, PA2G4 and SDF4 in tumor tissues. Table S1. Primers for RT‐qPCR, vector construction and shRNA. Table S2. Relationship between LINC00173 expression and clinicopathologic features of NPC patients (n = 214). Table S3. Cox regression analysis of variables contributing to overall, disease‐free and distant metastasis‐free survivals in NPC patients (n = 214). Table S4. The top10 proteins found by mass spectrometry analysis in the LINC00173 RNA pull down. Table S5. Proteins regulated significantly (B ≤ 0.05) in SUNE1 shCtrl versus sh0173 cells, as identified by LC–MS/MS (Top10)  Click here for additional data file

Paper: PMC9980309
